Paper: PMC3574042
Source: Rummagene, which extracts columns of genes from supplementary tables. Genes are given as human symbols even where the study used another organism, and not in the table's order.

Column: 1472-6831-12-57-S1.docx-0-gene
Caption: study where at least one SNP achieved this level of significance: three from Meta **1**  Additional file 1SNPs with P-value ≤ 10E-5 in Meta 1, Meta 2 and Meta 3. This files contains 3 tables (Supplement Table 1A, 1B and 1C), each of which shows the top-hit SNPs (P-value ≤ 10E-5 as cut-off) and other corresponding information from the three meta-analyses (meta 1, meta2 and meta 3) respectively  Click here for file
Genes (80): KCNH1, GRXCR2, PPARGC1A, CSMD1, LYN, LZTS1, RPS6KA2, TSNARE1, AHCYL1, IRF1, ZNF608, ZNF160, MGAT5, CARTPT, FNBP1L, ARPC2, SIDT1, GUCY1A2, TRMT44, PCDH15, MAP3K7CL, NKAIN2, CSF1, ST3GAL1, TTC9C, LCN8, ENAH, ITPRID1, CNTN5, PEBP4, RTEL1, PLPPR5, PNKD, ZNF98, RAB24, ETV3, ZNF257, CDKN3, HEG1, ISL1, PAPOLA, RASGEF1B, CDK8, BMP6, NRXN1, NSD1, TMEM132B, CHST9, CNTN4, GRM3, ALMS1, DNAJC15, CHSY3, SCN9A, PIEZO2, GPBAR1, GMFB, GNG4, ZNF804B, BOC, ACOX3, DEAF1, ABI1, MT4, NRXN3, APBB2, ALKAL1, NEUROD6, SNX7, PYDC2, PTGIS, ENOX1, EPHX2, KLF7, CNIH1, SLC12A8, AAMP, BIRC6, FRMD3, COLEC12

Column: 1472-6831-12-57-S1.docx-1-gene
Genes (54): TNC, CDH13, SYT9, SYN3, MRPL12, SLC25A10, CAVIN2, QTMAN, PPP3CA, SLC28A3, ADAMTS3, OR1N2, LIN7A, ABCB5, IFNGR1, MGAT4C, NCF4, OR1L8, ABRA, MFAP3, WHRN, KLF12, PIK3CG, RHOU, SMAD2, IFTAP, ACTC1, FAM107B, ATXN1, SCRT2, MEOX1, PARVA, PRKG1, SLC6A9, GCLC, LZTS1, GRIK4, CSF2RB, MOB3B, ZNF816, GLRB, ARFGEF1, CCDC137, TACR1, HGS, HS3ST3B1, EDAR, DOK5, SERPINA12, LTF, PDE10A, FZD1, MGAT5B, BICD1

Column: 1472-6831-12-57-S1.docx-2-gene
Genes (61): DOCK4, GLRB, CSMD1, EPB41L3, HGS, UNC5B, ZNF267, CDKN3, FOXB1, GNG4, IER5, RIT2, PTPRD, GABBR2, SLC25A10, MYLK, CCDC148, HLA-DOA, NCAM2, TRPS1, HOXA10, ROBO3, RHOU, HOXA9, CNTN4, STK31, MUC16, LIN7A, OR1N2, CELF2, SUSD1, CTIF, TENM4, GRIN2A, DOK5, MITF, ADAMTS3, RBMS3, INSR, MRPL12, TRIO, ATP9A, OXSM, CCDC137, ENOX1, SORCS2, VN1R3, ABCB5, OR1L8, FZD1, ARFGEF1, GMFB, PPP3CA, CNIH1, KHDRBS2, ABRA, THSD7B, DNAJC15, ZNF160, SFRP2, FLT4

Column: 1472-6831-12-57-S1.docx-3-Gene
Genes (21): HGS, MRPL12, RHOU, ABRA, ENOX1, ANXA2, PPP3CA, GNG4, GLRB, OR1L8, PTPRD, ARFGEF1, IRF1, OR1N2, LZTS1, FZD1, SLC25A10, LIN7A, ABCB5, ADAMTS3, CCDC137
